Source: Rummagene, which extracts columns of genes from supplementary tables. Genes are given as human symbols even where the study used another organism, and not in the table's order.

Genes (5): HLA-A HLA-B HLA-C HLA-DQB1 HLA-DRB1
Column: msy116.nxml--Locus
Caption: be bound by a given allele varied substantially within and among the different loci (**table 1**)  Proportion of Bound Peptides across the Five Classical MHC LociMinHLA-AHLA-BHLA-CHLA-DRB1HLA-DQB1

Paper: PMC6106954
